Paper: PMC3419980 (part 3 of 4)
Source: Rummagene, which extracts columns of genes from supplementary tables. Genes are given as human symbols even where the study used another organism, and not in the table's order.

Column: leu201249x3.xls-genes_lists_unique_and_common-Common_genes_in_patients_A_B_and_Kasumi-1
Caption: Click here for additional data file
Genes (1214): ABCA7, ABCC1, ABCG1, ABHD2, ABHD4, ABR, ABTB2, ACAA1, ACSL1, ACTB, ACVR1B, ADA, ADAM11, ADAM8, ADCY7, ADD1, ADGB, ADGRE2, ADGRG5, ADORA2A, ADTRP, AFF2, AGPAT3, AGR3, AGRP, AGTPBP1, AGTRAP, AHNAK, AIF1L, AKAP13, AKIRIN2, AKNA, AKR1A1, ALDH2, ALKBH3, ALLC, ALOX5, ALOX5AP, ALPP, AMN, ANKFY1, ANKLE2, ANKRD11, ANKRD30A, ANPEP, ANXA11, AOPEP, AP1S2, AP2A2, APBB1IP, APOA1, APOBEC3C, APOBR, APTX, ARAP1, ARC, AREL1, ARFGAP3, ARHGAP1, ARHGAP10, ARHGAP12, ARHGAP22, ARHGAP25, ARHGAP27, ARHGAP31, ARHGAP4, ARHGEF12, ARHGEF2, ARID3A, ARID3B, ARID5A, ARL5C, ARMC5, ASAP1, ASPRV1, ATG13, ATG4D, ATG9A, ATP11A, ATP13A2, ATP23, ATP2A3, ATP2B1, ATP2B4, ATP5PD, ATP5PO, ATP8B2, AUH, AXIN1, B3GALNT1, B3GNT3, B4GALT1, B4GALT7, BAHCC1, BANK1, BANP, BASP1, BBS2, BCL2, BCL2L10, BCL2L14, BCL3, BCR, BDH1, BHLHE40, BIN1, BLK, BPI, BRD9, BTG2, BTRC, C14orf180, C17orf67, C2CD2, C2orf76, C5AR1, C9orf50, CAB39, CABLES1, CACNA1C, CACNA2D4, CACNG5, CACTIN, CACUL1, CADM2, CALM1, CALR, CAMK1, CAMK2D, CAMP, CAPG, CAPZB, CARD19, CARTPT, CASP10, CASR, CASTOR1, CATIP, CBFA2T3, CBLB, CBR4, CCDC12, CCDC88A, CCDC88B, CCDC97, CCL25, CCL5, CCND2, CCND3, CCNI, CCNL1, CCPG1, CD164, CD244, CD276, CD300A, CD300LB, CD34, CD38, CD44, CD47, CD58, CD82, CD83, CD9, CDA, CDC123, CDC42EP4, CDH23, CDK5R1, CDK9, CDKL4, CDKN2AIP, CDT1, CEACAM16, CEBPB, CEBPE, CELF2, CENPC, CEP19, CEP63, CEP68, CERS4, CFAP45, CHD9, CHKA, CHRAC1, CHST11, CHST12, CHSY1, CIBAR2, CIITA, CISD3, CKAP2, CKAP2L, CLDN14, CLIP2, CLN8, CMTM7, CNIH1, CNIH3, CNOT11, CNR2, COA6, COL23A1, COL26A1, COL4A2, COPB1, CORO6, COX4I1, COXFA4, CPEB2, CPNE5, CPXM1, CRACR2A, CRB2, CREB1, CREB3, CREB3L2, CRHBP, CRYGS, CRYL1, CRYZ, CSE1L, CSF2RA, CSF3R, CSGALNACT1, CSRNP1, CST7, CTBP2, CTCFL, CTIF, CTNND1, CTSD, CTTN, CUEDC1, CUL2, CUX1, CXCR4, CXXC5, CYB561, CYB5D2, CYBB, CYP51A1, CYRIA, CYTH1, CYTH4, CYTL1, DAB2IP, DAD1, DAGLA, DAGLB, DAP, DAPK2, DARS1, DBNDD1, DCTN4, DDIT4, DDO, DEDD2, DENND3, DGKD, DGKZ, DHCR24, DHRS12, DIAPH1, DIPK1B, DLG2, DMWD, DNAAF9, DNAH7, DNAJB6, DNMT3A, DNTTIP2, DOCK4, DOCK9, DOK2, DOLPP1, DOT1L, DPF1, DPF3, DPYSL2, DRAP1, DRC10, DRC7, DSTYK, DUSP10, DUSP3, DUSP4, DUSP5, DYNC1LI2, DYNC2H1, DYNLT2B, EBF2, ECE1, EEPD1, EFHC2, EFHD2, EFNB2, EGF, EGFL7, EGLN1, EGLN2, EGR3, EGR4, EIPR1, ELAPOR1, ELF4, ELFN1, ELK3, ELK4, ELL3, ELMO1, EMCN, EMID1, EMILIN1, ENG, EPN2, ERICH1, ESYT2, ETFRF1, ETS2, EVL, EXD3, F11R, F12, F3, F5, FABP6, FADD, FAM135A, FAM156B, FAM187B, FAM53B, FAM78A, FBRSL1, FBXL17, FCGR1A, FCHSD2, FCN1, FEZ1, FGD2, FGFR1, FGR, FHIP1A, FKBP4, FLOT2, FLT1, FLT3LG, FMNL1, FMNL3, FNDC3B, FNTB, FOS, FOSB, FOSL2, FOXB1, FOXG1, FOXL2, FOXN2, FOXN3, FOXS1, FRA10AC1, FRMD8, FSCN3, FTH1, FURIN, FZD1, GABRR1, GALC, GALNT2, GALNT6, GALNT9, GARIN4, GAS7, GATD3, GCNT1, GCSAML, GDNF, GFI1, GFI1B, GFOD1, GGTLC1, GIMAP8, GINS3, GJD4, GLIPR2, GLUL, GMCL2, GMPR, GNA12, GNA15, GNB5, GNG2, GNG4, GNG7, GOT2, GP1BA, GPR68, GPT2, GRAMD2B, GRAMD4, GRID1, GRK5, GRK6, GRK7, GSDMC, GSE1, GSN, GYPA, GZF1, H1-1, H6PD, HCAR2, HCST, HELZ2, HENMT1, HERC1, HERPUD1, HES1, HES4, HFM1, HHEX, HIP1, HIVEP1, HIVEP3, HK3, HMGA1, HNRNPF, HNRNPM, HOOK1, HPCAL1, HS3ST1, HS6ST1, HSD3B7, HSH2D, HSPG2, HTRA3, HTRA4, HTT, HYLS1, ICAM3, ICE2, ICOSLG, ID2, ID4, IDE, IER2, IER5, IFNAR2, IFNGR1, IGFBP7, IKZF1, IL12B, IL15, IL17A, IL17RA, IL21R, IL22RA2, INCENP, INPP4A, INPP5A, INPP5B, INSC, INSM1, INTS4, IQGAP2, IQSEC1, IRF1, IRF2BP2, IRF2BPL, IRF8, IRS2, IRS4, ITGA4, ITGAM, ITGB1, ITGB2, ITM2C, ITPKB, ITPRIP, IVNS1ABP, JADE1, JADE2, JAKMIP2, JARID2, JMJD6, JUND, KANK2, KANSL1, KAT6B, KAZALD1, KCNAB2, KCNE5, KCNF1, KCNG2, KCNQ1, KCNQ2, KCTD5, KCTD6, KDM4B, KDM4C, KHDRBS2, KIAA0513, KIAA0930, KIAA1217, KIF21B, KIFC3, KLF13, KLF7, KLHDC4, KRI1, KRTCAP2, KSR1, LAMTOR1, LAPTM5, LASP1, LAT2, LATS2, LBR, LCOR, LCP1, LCP2, LDHD, LDLRAD4, LDLRAP1, LFNG, LGALS12, LGALSL, LGMN, LGR5, LGSN, LHFPL2, LHX6, LIMK1, LIPT1, LITAF, LMNA, LMO2, LMO3, LMTK2, LMX1A, LMX1B, LNPEP, LONRF1, LPCAT1, LPGAT1, LPIN1, LRP1B, LRPAP1, LRRC25, LRRC32, LRRC74A, LSM3, LSM4, LST1, LTBP2, LTC4S, LY6E, LYL1, LYRM1, LYST, MACC1, MAFB, MAG, MALSU1, MANF, MAP1LC3B, MAP1LC3B2, MAP2K2, MAP3K8, MAP7D1, MAPK1, MAPK11, MAPRE2, MARCKSL1, MARK2, MAT2B, MATCAP2, MAX, MBD5, MBL2, MBP, MCF2L, MCTP2, ME1, MED13L, MED9, MEF2A, MEF2D, MEMO1, METTL9, MEX3A, MEX3B, MGAT1, MGAT3, MGMT, MIA2, MICAL1, MIDEAS, MIDN, MINK1, MKLN1, MKNK2, MLC1, MLN, MLNR, MMP9, MNAT1, MOB1A, MOB3A, MORN3, MPC1, MPG, MPND, MPZL3, MRPL34, MRPS18A, MRPS23, MS4A3, MSI2, MSL2, MTFP1, MTMR4, MTSS1, MTX2, MUC4, MXD3, MXD4, MXI1, MXRA7, MYADM, MYB, MYBPC3, MYCBP2, MYEOV, MYH9, MYL12A, MYLIP, MYO18B, MYO1A, MYO1F, MYO9B, N4BP2, NAA11, NAA25, NADK, NANOS3, NARS1, NBN, NBPF15, NCF1, NCOA3, NCOR2, NDRG1, NDUFV1, NEGR1, NEIL1, NEK2, NEK8, NELFA, NFATC1, NFATC3, NFATC4, NFE2, NFE2L1, NFE2L2, NFKBIA, NFU1, NHSL2, NIBAN2, NIBAN3, NIFK, NINJ1, NINJ2, NIPAL1, NKD2, NLRP12, NLRP6, NMUR1, NOAZFP, NOC4L, NOL4L, NOM1, NOTCH2, NOXRED1, NPTX2, NR1D1, NR3C1, NR3C2, NR4A3, NRP1, NRROS, NRXN2, NSFL1C, NSMAF, NSMF, NTNG2, NTPCR, NUCLEOLIN, NUDT16L1, NUF2, NUP153, NUP210, NUP98, NUTM2A, NYNRIN, OAZ1, OAZ2, ODC1, OGFRL1, OGG1, OLIG1, OLIG2, OR1E2, OR4E2, OSBPL8, OTULIN, OTULINL, OXER1, PACSIN2, PARL, PARVG, PATZ1, PCMTD1, PCNX1, PCSK6, PDCL3, PDGFB, PDGFC, PDP2, PEAK3, PELO, PFKFB3, PHLPP1, PHYKPL, PI16, PI4KA, PIGP, PIK3CD, PIP4K2A, PITPNA, PJA2, PKIB, PKIG, PLA2G4A, PLAC8, PLAT, PLCB2, PLCG2, PLCH1, PLD3, PLEC, PLEKHA2, PLEKHF1, PLEKHF2, PLEKHO1, PLPP3, PLXNA1, PLXNC1, PNLDC1, PNPLA2, POFUT2, POLDIP3, POLR2E, POMC, PPARD, PPCDC, PPIF, PPM1A, PPM1M, PPP1R16B, PPP1R18, PPP1R3B, PPP2R5A, PPP6R3, PRAM1, PRDM10, PREX1, PRF1, PRIMPOL, PRKCD, PRKCQ, PRKRA, PRMT2IP, PRODH2, PROK2, PRPF18, PRPF40B, PRR35, PRR5, PRSS22, PSMA6, PSTPIP1, PTCH1, PTGDR2, PTGER4, PTGES, PTK2, PTK2B, PTMA, PTPA, PTPN1, PTPN22, PTPN6, PTPRC, PTPRE, PTTG1, PTTG1IP, PTTG2, PXN, QTGAL, QTMAN, RAB11FIP4, RAB31, RAB35, RAB37, RAB3D, RAB4B, RABGGTB, RAC1, RAC2, RAD52, RAI1, RALGAPA2, RALGDS, RAP1GAP2, RAPGEF1, RARA, RASA1, RASA3, RASGRP2, RASSF1, RASSF2, RASSF5, RBM38, RBM43, RBM47, RBSN, RCBTB2, RCC2, RCSD1, RDX, RELT, REPIN1, RERE, RESF1, RFESD, RFFL, RFLNA, RFLNB, RFT1, RFX1, RGL4, RGMA, RGS12, RGS14, RGS2, RGS3, RGS9, RGSL1, RHBDF2, RHEX, RHOB, RIN1, RIN2, RIPOR1, RMI2, RNASE2, RNF125, RNF130, RNF138, RNF144A, RNF149, RNF166, RNF19B, RNF24, RNF38, RNF4, RNF44, RNPEPL1, RPH3AL, RPL10A, RPLP1, RPN1, RPRD1A, RPS6KA1, RPS6KA2, RPS9, RREB1, RSU1, RUBCNL, RUNX1, RUNX3, RXRA, RYBP, S100A16, S100B, S1PR3, SACK1F, SACM1L, SAMD10, SAMD13, SASH3, SAXO6, SBF1, SCAI, SCAMP2, SCX, SDC1, SDC3, SDE2, SEC14L1, SEC22B, SEC61A2, SELPLG, SEPHS2, SERINC5, SETBP1, SETD7, SFMBT2, SFSWAP, SFXN3, SGK1, SGSH, SH2B3, SH3BGRL3, SH3BP1, SH3BP2, SH3BP5, SH3BP5L, SH3PXD2A, SH3RF1, SH3RF3, SH3TC1, SHANK3, SIDT1, SIGLEC8, SIK1, SIK3, SIPA1, SIPA1L3, SKI, SKOR1, SLA, SLAMF6, SLBP, SLC12A3, SLC12A7, SLC14A1, SLC16A7, SLC17A5, SLC17A7, SLC17A9, SLC1A4, SLC20A1, SLC22A11, SLC25A33, SLC25A38, SLC25A45, SLC27A5, SLC2A1, SLC33A2, SLC35B1, SLC35D4, SLC35F6, SLC38A1, SLC38A12, SLC39A13, SLC39A3, SLC3A2, SLC43A3, SLC44A3, SLC45A4, SLC46A2, SLC66A1, SLC7A10, SLC7A5, SLCO5A1, SLIT2, SLITRK5, SMAD3, SMAD6, SMAD7, SMC3, SMG6, SMOX, SNAPC3, SNED1, SNX16, SNX20, SNX29, SNX3, SOCS3, SORBS1, SORL1, SPAG6, SPAG8, SPAG9, SPATA12, SPDYE3, SPDYE8, SPN, SPNS3, SPRY2, SPSB1, SPTBN1, SRC, SRSF5, SRXN1, SSH1, SSX2IP, ST18, ST3GAL1, STAB1, STARD10, STARD9, STAT1, STAT5A, STING1, STK10, STK17B, STK24, STOM, STT3B, SULF2, SUN1, SUN2, SUPT16H, SUPT4H1, SUSD1, SUSD2, SVIP, SWAP70, SYCE2, SYNGR1, SYNJ1, SYNJ2, SYNRG, SYT15, SYT2, SYTL1, TACC1, TADA3, TARBP1, TARP, TAS2R40, TAX1BP1, TBC1D10C, TBC1D14, TBC1D22B, TBKBP1, TBL1XR1, TBPL1, TBX18, TCIRG1, TDRD12, TDRP, TEC, TESC, TEX264, TFAP2E, TFEB, TFF3, TFIP11, TGFB1, TGFBR1, THBS2, THUMPD3, TIGAR, TIGD5, TIMM17A, TIMP3, TIPE2, TK2, TLE3, TM2D3, TM9SF4, TMBIM4, TMCC3, TMED1, TMED10, TMEM121B, TMEM131, TMEM131L, TMEM164, TMEM200B, TMEM209, TMEM237, TMEM260, TMEM53, TMEM74, TMEM80, TMEM87B, TNFAIP3, TNFRSF10B, TNFRSF14, TNFRSF1B, TNFRSF4, TNFRSF8, TNFSF10, TNFSF11, TNFSF13, TNK2, TNRC18, TOB1, TOP2B, TOX2, TP73, TPM3, TPM4, TPPP3, TRABD, TRAF4, TRAF6, TREH, TREM1, TRIB1, TRIB2, TRIM36, TRIM8, TRIP4, TRPM2, TSEN54, TSN, TSNAX, TSPAN16, TSPAN18, TSPAN32, TSPOAP1, TTI1, TTYH3, TUT1, TXLNB, TXN2, TYROBP, UACA, UBASH3A, UBASH3B, UBE2J1, UBE2V1, UBL3, UBP1, UBXN6, UCK1, UHRF2, UMODL1, USP20, USP3, UVSSA, VAMP8, VAV1, VAV3, VIM, VSIG4, VSIR, VTA1, WASF1, WDR1, WDR26, WDR45B, WDR70, WEE1, WFS1, WSB1, XBP1, XCR1, XRCC1, XXYLT1, XYLT1, YWHAZ, ZBED5, ZBTB16, ZBTB48, ZC3H12A, ZCCHC14, ZCCHC24, ZCCHC3, ZDHHC11, ZDHHC7, ZDHHC8, ZEB1, ZEB2, ZFAT, ZFP36L1, ZFP36L2, ZFYVE28, ZMIZ1, ZNF175, ZNF251, ZNF318, ZNF341, ZNF397, ZNF44, ZNF445, ZNF532, ZNF561, ZNF584, ZNF592, ZNF621, ZNF627, ZNF683, ZNF692, ZNF706, ZNF707, ZNF710, ZNF718, ZNF778, ZNF787, ZSCAN5A, ZSWIM6, ZXDA, ZXDC, ZZZ3

Column: leu201249x3.xls-genes_list_all-All_genes_in_patients_A_B
Caption: Click here for additional data file
Genes (1972): AADAT, ABCA7, ABCB9, ABCC1, ABCG1, ABHD2, ABHD4, ABR, ABTB2, ACAA1, ACHE, ACO1, ACP3, ACSL1, ACTB, ACTG1, ACVR1, ACVR1B, ADA, ADAM11, ADAM21, ADAM8, ADAMTS14, ADAP1, ADAT2, ADAT3, ADCY4, ADCY7, ADCY9, ADD1, ADGB, ADGRA1, ADGRB3, ADGRE2, ADGRG5, ADORA2A, ADRA1D, ADTRP, AFF2, AFF3, AGA, AGAP3, AGPAT3, AGR3, AGRP, AGTPBP1, AGTRAP, AHNAK, AIF1L, AK1, AK8, AKAP13, AKIRIN2, AKNA, AKR1A1, AKR1D1, AKTIP, ALDH16A1, ALDH2, ALG10, ALG10B, ALKBH3, ALLC, ALMS1, ALOX5, ALOX5AP, ALPP, AMBRA1, AMD1, AMN, ANKFY1, ANKLE2, ANKRD11, ANKRD30A, ANKRD30BL, ANKRD49, ANO10, ANP32E, ANPEP, ANXA11, ANXA2R, AOPEP, AP1M1, AP1S2, AP2A2, APBB1IP, API5, APOA1, APOBEC1, APOBEC3C, APOBR, APOC1, APPL2, APTX, AQP9, ARAP1, ARC, AREL1, ARFGAP3, ARHGAP1, ARHGAP10, ARHGAP12, ARHGAP22, ARHGAP25, ARHGAP27, ARHGAP31, ARHGAP4, ARHGEF12, ARHGEF2, ARHGEF25, ARID1A, ARID3A, ARID3B, ARID5A, ARID5B, ARL4A, ARL5C, ARMC5, ARPC1B, ARRB1, ART1, ASAP1, ASB8, ASIC4, ASPRV1, ATF5, ATF7IP2, ATG13, ATG4C, ATG4D, ATG9A, ATP11A, ATP13A2, ATP23, ATP2A3, ATP2B1, ATP2B4, ATP4A, ATP5PD, ATP5PO, ATP8B2, ATXN7, ATXN7L1, AUH, AVP, AXIN1, B3GALNT1, B3GNT3, B4GALNT4, B4GALT1, B4GALT7, B9D1, BAGE, BAGE3, BAHCC1, BAIAP2, BAIAP2L2, BANK1, BANP, BASP1, BAZ2A, BBS2, BCL2, BCL2L10, BCL2L14, BCL3, BCL7A, BCR, BDH1, BHLHE40, BICC1, BIN1, BIRC3, BLK, BLOC1S4, BMP3, BNIP3L, BOLA3, BPI, BRD9, BRINP3, BST2, BTG2, BTRC, BUB3, C11orf21, C11orf24, C11orf86, C14orf180, C16orf78, C16orf86, C17orf67, C1orf116, C1orf174, C20orf144, C2CD2, C2orf76, C5AR1, C9orf50, C9orf72, CAB39, CABCOCO1, CABLES1, CACNA1C, CACNA2D4, CACNG5, CACTIN, CACUL1, CADM2, CALM1, CALR, CALY, CAMK1, CAMK1D, CAMK2D, CAMP, CAPG, CAPN10, CAPZB, CARD19, CARD9, CARTPT, CASP10, CASP7, CASR, CASTOR1, CAT, CATIP, CATSPER1, CATSPER2, CBFA2T3, CBLB, CBLL1, CBLN4, CBR4, CCDC12, CCDC167, CCDC57, CCDC88A, CCDC88B, CCDC97, CCL25, CCL26, CCL5, CCND2, CCND3, CCNI, CCNL1, CCPG1, CCSER2, CCT8L2, CD163L1, CD164, CD1B, CD244, CD276, CD2AP, CD300A, CD300LB, CD320, CD34, CD38, CD44, CD47, CD58, CD7, CD82, CD83, CD9, CDA, CDC123, CDC27, CDC42EP4, CDH23, CDH8, CDK14, CDK17, CDK5R1, CDK9, CDKL4, CDKN2AIP, CDPF1, CDT1, CDYL, CEACAM16, CEBPB, CEBPE, CEBPG, CELA1, CELF2, CEMP1, CENPC, CEP120, CEP19, CEP63, CEP68, CERS4, CETN3, CFAP418, CFAP45, CFD, CHCHD3, CHD3, CHD9, CHKA, CHN2, CHPT1, CHRAC1, CHRNA9, CHST11, CHST12, CHSY1, CIBAR1, CIBAR2, CIITA, CISD3, CIZ1, CKAP2, CKAP2L, CLCN7, CLDN10, CLDN14, CLDN3, CLIP1, CLIP2, CLIP4, CLN8, CLPTM1L, CLTC, CMTM6, CMTM7, CNIH1, CNIH3, CNOT11, CNOT2, CNOT3, CNR2, COA6, COL21A1, COL23A1, COL26A1, COL4A2, COL4A5, COMP, COPB1, COPRS, CORO6, COX4I1, COXFA4, COXFA4L3, CPEB2, CPNE5, CPXM1, CRACR2A, CRB2, CREB1, CREB3, CREB3L2, CRHBP, CROCC, CRYBB1, CRYGS, CRYL1, CRYZ, CSE1L, CSF1, CSF2, CSF2RA, CSF2RB, CSF3R, CSGALNACT1, CSRNP1, CST7, CSTF2T, CTBP2, CTCFL, CTDSPL2, CTF1, CTIF, CTNNA3, CTNND1, CTSD, CTTN, CTU1, CUEDC1, CUL2, CUX1, CWC27, CXCR4, CXXC5, CXorf51A, CYB561, CYB5D2, CYBB, CYFIP2, CYP11A1, CYP2A6, CYP51A1, CYRIA, CYTH1, CYTH4, CYTL1, DAB2IP, DAD1, DAGLA, DAGLB, DAP, DAPK1, DAPK2, DARS1, DBNDD1, DBNL, DCTN4, DDHD2, DDIT4, DDO, DDX51, DEDD2, DEFB115, DEGS2, DENND1B, DENND3, DENND5A, DGCR6, DGCR6L, DGKD, DGKZ, DHCR24, DHFR, DHRS11, DHRS12, DIAPH1, DIPK1B, DISP2, DKK2, DLEC1, DLG2, DLGAP2, DLX2, DMAC1, DMRT1, DMWD, DNAAF9, DNAH10, DNAH7, DNAJB12, DNAJB2, DNAJB6, DNAJB8, DNAJC1, DNAJC13, DNMT3A, DNTTIP2, DOCK4, DOCK9, DOK1, DOK2, DOK3, DOLPP1, DOT1L, DPEP3, DPF1, DPF3, DPYSL2, DRAP1, DRC10, DRC7, DSTYK, DUSP10, DUSP3, DUSP4, DUSP5, DYNC1LI2, DYNC2H1, DYNC2I1, DYNLRB2, DYNLT2B, EAPP, EBF2, ECE1, EEF2K, EEF2KMT, EEFSEC, EEPD1, EFHC2, EFHD2, EFNB2, EGF, EGFL7, EGLN1, EGLN2, EGR3, EGR4, EIF4A2, EIPR1, ELAPOR1, ELF4, ELFN1, ELK3, ELK4, ELL2, ELL3, ELMO1, ELOF1, EMB, EMCN, EMID1, EMILIN1, ENG, EPB41, EPHA3, EPHA6, EPHB1, EPHB3, EPM2AIP1, EPN2, EPS15L1, ERGIC1, ERICH1, ERLIN1, ESYT2, ETFDH, ETFRF1, ETS2, EVL, EXD3, EXTL3, F11R, F12, F13A1, F3, F5, FAAH2, FABP6, FADD, FADS3, FAM117A, FAM135A, FAM156B, FAM184A, FAM187B, FAM53B, FAM78A, FAM86B1, FAM86B2, FANCC, FAR2, FBRSL1, FBXL17, FBXO28, FBXO31, FBXO4, FBXO47, FCGR1A, FCHSD2, FCMR, FCN1, FER, FER1L6, FEZ1, FGD2, FGFR1, FGR, FHIP1A, FHOD1, FIGNL2, FIS1, FKBP4, FLCN, FLOT2, FLT1, FLT3LG, FMNL1, FMNL3, FNDC3B, FNTB, FOCAD, FOLH1, FOS, FOSB, FOSL2, FOXB1, FOXD4L3, FOXD4L5, FOXD4L6, FOXG1, FOXL2, FOXN2, FOXN3, FOXO3, FOXS1, FPR3, FRA10AC1, FRG1, FRG2, FRG2C, FRMD4B, FRMD8, FSCN3, FSD1L, FST, FSTL3, FTH1, FURIN, FXYD2, FZD1, GABPB1, GABRR1, GADD45B, GADD45G, GAK, GALC, GALNT2, GALNT6, GALNT9, GARIN4, GARRE1, GAS7, GATAD2A, GATD3, GCA, GCFC2, GCNT1, GCSAML, GDF6, GDNF, GFI1, GFI1B, GFOD1, GGA3, GGTLC1, GHRL, GIMAP8, GINS3, GINS4, GJD4, GK2, GLG1, GLIPR2, GLS, GLUL, GMCL2, GMPR, GNA12, GNA13, GNA15, GNAQ, GNB5, GNG2, GNG4, GNG7, GOT2, GP1BA, GP1BB, GPN1, GPR153, GPR183, GPR68, GPT2, GRAMD2B, GRAMD4, GRAP, GRID1, GRK5, GRK6, GRK7, GSDMC, GSE1, GSN, GSTM2, GTF2A1, GTF2IRD2B, GUCD1, GYPA, GYPC, GZF1, H1-1, H2AZ2, H3-3A, H6PD, HAPLN4, HCAR2, HCN1, HCST, HECTD1, HECTD2, HELZ2, HENMT1, HERC1, HERPUD1, HES1, HES4, HEXB, HFM1, HHEX, HHIP, HIP1, HIVEP1, HIVEP3, HK3, HMBS, HMGA1, HNRNPF, HNRNPM, HNRNPUL1, HOOK1, HORMAD2, HPCAL1, HS3ST1, HS3ST3B1, HS6ST1, HSBP1, HSD3B7, HSH2D, HSPG2, HTRA3, HTRA4, HTT, HYLS1, ICAM1, ICAM3, ICE2, ICOSLG, ID2, ID4, IDE, IER2, IER5, IFNAR2, IFNGR1, IGF1R, IGFBP7, IKBKB, IKZF1, IL12B, IL15, IL17A, IL17RA, IL17RC, IL1RN, IL21R, IL22RA2, IL27, IL37, IL7, ILKAP, IMPA2, INCENP, ING1, INPP4A, INPP5A, INPP5B, INPP5D, INSC, INSIG1, INSM1, INTS4, IQGAP2, IQSEC1, IRAK3, IRF1, IRF2BP2, IRF2BPL, IRF8, IRS1, IRS2, IRS4, IRX1, ITGA2B, ITGA4, ITGA9, ITGAE, ITGAM, ITGAX, ITGB1, ITGB2, ITM2C, ITPKB, ITPRIP, IVNS1ABP, JADE1, JADE2, JAKMIP2, JARID2, JMJD6, JRKL, JUND, KANK2, KANSL1, KAT6B, KAZALD1, KCNAB2, KCNE5, KCNF1, KCNG2, KCNH2, KCNJ12, KCNMA1, KCNN4, KCNQ1, KCNQ2, KCNV1, KCNV2, KCTD5, KCTD6, KCTD7, KDM4B, KDM4C, KHDRBS2, KIAA0513, KIAA0930, KIAA1217, KIAA2013, KIF13A, KIF21B, KIF2A, KIF2C, KIFC3, KLF13, KLF16, KLF2, KLF7, KLHDC4, KLHL23, KPTN, KRI1, KRIT1, KRTCAP2, KSR1, LACC1, LAMA5, LAMTOR1, LAPTM5, LASP1, LAT2, LATS1, LATS2, LBR, LCMT1, LCN6, LCOR, LCP1, LCP2, LDHD, LDLRAD2, LDLRAD4, LDLRAP1, LFNG, LGALS12, LGALS9C, LGALSL, LGMN, LGR5, LGR6, LGSN, LHFPL2, LHX6, LIMK1, LIMS1, LINGO1, LIPM, LIPT1, LITAF, LMCD1, LMNA, LMNB1, LMO2, LMO3, LMTK2, LMX1A, LMX1B, LNPEP, LNPK, LONRF1, LPCAT1, LPGAT1, LPIN1, LRCH4, LRP1, LRP10, LRP1B, LRP3, LRPAP1, LRRC25, LRRC27, LRRC32, LRRC34, LRRC37A3, LRRC43, LRRC74A, LRRFIP1, LSAMP, LSM3, LSM4, LSM7, LST1, LTBP2, LTBP3, LTC4S, LTK, LY6E, LY86, LYL1, LYRM1, LYRM7, LYST, MACC1, MAD1L1, MAFB, MAG, MALSU1, MAMDC2, MAML1, MAN2A1, MANBAL, MANF, MAP1LC3B, MAP1LC3B2, MAP2K2, MAP3K1, MAP3K6, MAP3K8, MAP7D1, MAPK1, MAPK11, MAPK13, MAPK7, MAPKBP1, MAPRE2, MARCKSL1, MARK2, MAT2B, MATCAP2, MAX, MBD5, MBL2, MBOAT4, MBOAT7, MBP, MCF2L, MCM4, MCTP2, MDM2, MDN1, ME1, MED13L, MED9, MEF2A, MEF2D, MEMO1, MEOX1, MET, METTL9, MEX3A, MEX3B, MEX3C, MGA, MGAT1, MGAT3, MGAT5, MGMT, MIA2, MICAL1, MICAL3, MID1IP1, MIDEAS, MIDN, MIGA2, MINK1, MIS18BP1, MKLN1, MKNK2, MLC1, MLN, MLNR, MME, MMEL1, MMP9, MN1, MNAT1, MOB1A, MOB3A, MOB3C, MORN3, MPC1, MPG, MPND, MPZL3, MREG, MRPL23, MRPL34, MRPS18A, MRPS18C, MRPS22, MRPS23, MRPS27, MS4A3, MSI2, MSL2, MTFP1, MTHFS, MTIF3, MTMR10, MTMR4, MTRR, MTSS1, MTX2, MUC2, MUC4, MUC6, MX1, MX2, MXD3, MXD4, MXI1, MXRA7, MYADM, MYB, MYBPC3, MYCBP2, MYEOV, MYH9, MYL10, MYL12A, MYL6, MYLIP, MYO18B, MYO1A, MYO1F, MYO9B, N4BP2, NAA11, NAA25, NAA40, NADK, NAF1, NANOS3, NARS1, NBAS, NBN, NBPF10, NBPF15, NCALD, NCAPD2, NCAPG2, NCF1, NCF4, NCOA3, NCOA4, NCOR2, NDRG1, NDUFB5, NDUFC2, NDUFV1, NECTIN1, NEGR1, NEIL1, NEK2, NEK3, NEK8, NELFA, NENF, NFAM1, NFATC1, NFATC3, NFATC4, NFE2, NFE2L1, NFE2L2, NFIX, NFKBIA, NFU1, NFX1, NHSL2, NIBAN2, NIBAN3, NID1, NIFK, NIN, NINJ1, NINJ2, NIPAL1, NKD2, NLRP12, NLRP6, NMRK2, NMUR1, NOAZFP, NOC4L, NOD2, NOL4L, NOM1, NOTCH2, NOXRED1, NPTX2, NR1D1, NR3C1, NR3C2, NR4A3, NRARP, NRCAM, NRIP3, NRP1, NRROS, NRSN1, NRXN2, NSD1, NSD2, NSFL1C, NSMAF, NSMCE1, NSMF, NT5C, NT5DC3, NT5M, NTMT1, NTN5, NTNG2, NTPCR, NUCLEOLIN, NUDT16L1, NUDT19, NUDT5, NUF2, NUP153, NUP210, NUP93, NUP98, NUTM2A, NYNRIN, OAT, OAZ1, OAZ2, ODC1, OGFRL1, OGG1, OLFM1, OLIG1, OLIG2, OPN1LW, OR1E2, OR2T1, OR4A47, OR4C46, OR4E2, OR4F3, OR4Q3, OR8G5, OR9I1, OSBPL5, OSBPL8, OTP, OTULIN, OTULINL, OVOL1, OXER1, P2RX2, PACSIN2, PAOX, PARD6A, PARK7, PARL, PARP10, PARVB, PARVG, PATZ1, PAX6, PBRM1, PBX1, PBX4, PCCB, PCED1B, PCM1, PCMTD1, PCMTD2, PCNX1, PCSK6, PDCD1, PDCL3, PDE3B, PDE4A, PDE7A, PDE9A, PDGFB, PDGFC, PDLIM1, PDLIM2, PDP2, PDS5B, PDSS2, PEAK3, PELI1, PELO, PER1, PFKFB3, PGA3, PGD, PHETA1, PHLDA2, PHLPP1, PHRF1, PHYKPL, PI16, PI4KA, PID1, PIGP, PIK3CD, PIM1, PINX1, PIP4K2A, PIP5K1C, PITPNA, PJA2, PKIB, PKIG, PLA2G4A, PLAC8, PLAT, PLCB2, PLCB4, PLCG2, PLCH1, PLCL2, PLD3, PLEC, PLEKHA2, PLEKHA5, PLEKHF1, PLEKHF2, PLEKHM3, PLEKHO1, PLPP1, PLPP3, PLPP7, PLPPR4, PLPPR5, PLXNA1, PLXNC1, PMF1, PMP22, PNLDC1, PNPLA2, PNPLA6, POFUT2, POLDIP3, POLR2E, POLR3H, POMC, POTEA, PPAN, PPARD, PPCDC, PPIB, PPIF, PPM1A, PPM1K, PPM1M, PPP1R14A, PPP1R16B, PPP1R18, PPP1R21, PPP1R3B, PPP2R2D, PPP2R5A, PPP2R5C, PPP4R3C, PPP6R3, PRAM1, PRCP, PRDM1, PRDM10, PRDM11, PREX1, PRF1, PRIMPOL, PRKCD, PRKCQ, PRKRA, PRKRIP1, PRM1, PRMT2IP, PRODH2, PROK2, PRPF18, PRPF40B, PRPSAP2, PRR14, PRR18, PRR35, PRR5, PRSS2, PRSS22, PRSS8, PSEN1, PSIP1, PSMA1, PSMA6, PSMD14, PSMG1, PSTPIP1, PTAFR, PTCH1, PTGDR2, PTGDS, PTGER2, PTGER4, PTGES, PTGES2, PTHLH, PTK2, PTK2B, PTK6, PTMA, PTPA, PTPN1, PTPN22, PTPN6, PTPRC, PTPRE, PTPRJ, PTPRN2, PTTG1, PTTG1IP, PTTG2, PTX3, PUM2, PXN, QPCTL, QSOX2, QTGAL, QTMAN, RAB11FIP3, RAB11FIP4, RAB31, RAB35, RAB37, RAB3D, RAB3IP, RAB4B, RABGGTA, RABGGTB, RAC1, RAC2, RAD52, RAI1, RALGAPA2, RALGDS, RAP1GAP2, RAP1GDS1, RAPGEF1, RARA, RARG, RASA1, RASA3, RASGRP2, RASSF1, RASSF2, RASSF5, RB1CC1, RBM38, RBM43, RBM47, RBM6, RBSN, RCBTB2, RCC2, RCSD1, RD3, RDH5, RDX, RELT, REPIN1, RERE, RESF1, RFC1, RFESD, RFFL, RFK, RFLNA, RFLNB, RFT1, RFX1, RGL4, RGMA, RGR, RGS1, RGS12, RGS14, RGS2, RGS3, RGS6, RGS9, RGSL1, RHBDF2, RHEX, RHOB, RHOF, RHOH, RHPN1, RIC1, RIC3, RIMBP3, RIMOC1, RIN1, RIN2, RIPK4, RIPOR1, RMDN3, RMI1, RMI2, RNASE2, RNF111, RNF125, RNF126, RNF130, RNF138, RNF141, RNF144A, RNF149, RNF166, RNF187, RNF19B, RNF216, RNF220, RNF24, RNF38, RNF4, RNF44, RNFT1, RNPEPL1, ROPN1L, RPH3AL, RPL10A, RPL22L1, RPLP1, RPN1, RPRD1A, RPS6KA1, RPS6KA2, RPS9, RRAGA, RRBP1, RREB1, RRM2B, RSAD1, RSU1, RTN4R, RUBCNL, RUFY4, RUNX1, RUNX3, RWDD2A, RXRA, RYBP, S100A16, S100B, S1PR3, SACK1A, SACK1F, SACM1L, SAMD10, SAMD13, SAMD14, SASH3, SAXO5, SAXO6, SBF1, SC5D, SCAI, SCAMP2, SCX, SCYL1, SCYL3, SDC1, SDC3, SDE2, SDHB, SDK2, SEC14L1, SEC22B, SEC61A2, SELPLG, SEMA6D, SENP5, SEPHS2, SERAC1, SERBP1, SERINC2, SERINC5, SERPINB6, SERPINF2, SETBP1, SETD7, SFMBT2, SFR1, SFSWAP, SFXN3, SGCG, SGK1, SGSH, SH2B3, SH3BGRL3, SH3BP1, SH3BP2, SH3BP5, SH3BP5L, SH3GL2, SH3GLB1, SH3PXD2A, SH3RF1, SH3RF3, SH3TC1, SHANK3, SIDT1, SIGLEC12, SIGLEC8, SIK1, SIK3, SIL1, SIPA1, SIPA1L1, SIPA1L3, SKAP2, SKI, SKIL, SKOR1, SLA, SLAMF6, SLBP, SLC12A3, SLC12A7, SLC14A1, SLC16A7, SLC17A5, SLC17A7, SLC17A9, SLC1A4, SLC20A1, SLC22A11, SLC22A16, SLC25A33, SLC25A38, SLC25A45, SLC27A5, SLC2A1, SLC2A6, SLC33A2, SLC35B1, SLC35D4, SLC35E1, SLC35F6, SLC38A1, SLC38A12, SLC39A13, SLC39A3, SLC3A2, SLC43A2, SLC43A3, SLC44A1, SLC44A3, SLC45A4, SLC46A2, SLC47A1, SLC4A1, SLC52A1, SLC66A1, SLC67A1, SLC67A2, SLC7A10, SLC7A5, SLCO1C1, SLCO5A1, SLFNL1, SLIT2, SLITRK5, SLX9, SMAD3, SMAD6, SMAD7, SMC3, SMG6, SMIM14, SMIM15, SMOX, SMPD2, SNAPC3, SNED1, SNRNP200, SNTB1, SNX16, SNX20, SNX29, SNX3, SNX30, SOCS1, SOCS3, SORBS1, SORCS1, SORL1, SP4, SPACA9, SPAG6, SPAG8, SPAG9, SPATA12, SPDL1, SPDYC, SPDYE1, SPDYE2, SPDYE3, SPDYE8, SPHKAP, SPIN4, SPINK6, SPN, SPNS3, SPOCD1, SPRY2, SPSB1, SPTBN1, SPTLC3, SPTSSA, SRC, SRD5A3, SRP14, SRP54, SRSF5, SRXN1, SSH1, SSH3, SSX2IP, ST18, ST3GAL1, STAB1, STARD10, STARD9, STAT1, STAT5A, STING1, STK10, STK17B, STK24, STMN3, STOM, STOML2, STOML3, STON2, STT3B, STX11, STX2, STX4, STXBP1, SUCLG2, SULF2, SUN1, SUN2, SUPT16H, SUPT3H, SUPT4H1, SURF6, SUSD1, SUSD2, SVIP, SWAP70, SYCE2, SYNE1, SYNGAP1, SYNGR1, SYNJ1, SYNJ2, SYNRG, SYPL1, SYT15, SYT2, SYT5, SYT6, SYTL1, SYTL3, SYVN1, TAB2, TACC1, TADA3, TAF4, TAFA5, TAGLN2, TARBP1, TARP, TAS2R40, TAX1BP1, TBC1D10C, TBC1D14, TBC1D22B, TBC1D24, TBKBP1, TBL1X, TBL1XR1, TBPL1, TBX18, TBXA2R, TCF20, TCFL5, TCIRG1, TDRD12, TDRP, TEC, TENM2, TENT4B, TESC, TEX264, TEX30, TFAP2E, TFDP1, TFEB, TFF3, TFIP11, TGFB1, TGFBR1, TH, THBS1, THBS2, THRAP3, THUMPD3, TIGAR, TIGD5, TIMM17A, TIMP3, TINAGL1, TIPE2, TK2, TLE3, TM2D3, TM9SF2, TM9SF3, TM9SF4, TMBIM4, TMC1, TMCC3, TMCO1, TMED1, TMED10, TMEM120B, TMEM121B, TMEM131, TMEM131L, TMEM135, TMEM164, TMEM18, TMEM200B, TMEM209, TMEM215, TMEM216, TMEM237, TMEM252, TMEM260, TMEM267, TMEM39B, TMEM53, TMEM64, TMEM65, TMEM74, TMEM80, TMEM87B, TMEM88, TMPRSS9, TMSB4Y, TMTC1, TNFAIP3, TNFAIP8, TNFRSF10B, TNFRSF14, TNFRSF1B, TNFRSF4, TNFRSF8, TNFSF10, TNFSF11, TNFSF13, TNFSF4, TNIP1, TNK2, TNRC18, TNS3, TNS4, TOB1, TOMM40, TOP1MT, TOP2B, TOX2, TP53TG3, TP73, TPM3, TPM4, TPO, TPPP3, TPR, TPRA1, TRABD, TRAF1, TRAF3IP3, TRAF4, TRAF6, TRAPPC3, TRAPPC8, TRDN, TREH, TREM1, TRIB1, TRIB2, TRIM2, TRIM25, TRIM36, TRIM47, TRIM48, TRIM8, TRIP4, TRIP6, TRNAU1AP, TRNT1, TRPM2, TSEN54, TSFM, TSG101, TSN, TSNAX, TSPAN16, TSPAN18, TSPAN2, TSPAN32, TSPOAP1, TTC39C, TTI1, TTLL12, TTYH3, TUBB4B, TUBGCP6, TUT1, TUT7, TXLNB, TXN2, TXNDC11, TYROBP, UACA, UBASH3A, UBASH3B, UBE2I, UBE2J1, UBE2Q1, UBE2R2, UBE2V1, UBL3, UBP1, UBXN6, UCK1, UCN2, UGT8, UHRF2, UMODL1, UNC13D, UNC45B, USP17L2, USP18, USP20, USP3, USP48, USP9X, UVSSA, VAMP8, VAT1, VAV1, VAV3, VIM, VPS53, VSIG4, VSIR, VTA1, WASF1, WBP2, WDR1, WDR26, WDR4, WDR45B, WDR70, WEE1, WFS1, WNT10A, WSB1, XBP1, XCR1, XPO4, XRCC1, XXYLT1, XYLT1, YBX2, YES1, YWHAZ, ZBED3, ZBED5, ZBTB14, ZBTB16, ZBTB46, ZBTB48, ZC3H12A, ZC3H12B, ZC3H3, ZC3HAV1, ZCCHC14, ZCCHC24, ZCCHC3, ZDHHC11, ZDHHC14, ZDHHC18, ZDHHC20, ZDHHC7, ZDHHC8, ZEB1, ZEB2, ZFAT, ZFP36L1, ZFP36L2, ZFP69B, ZFPM1, ZFYVE28, ZKSCAN1, ZMIZ1, ZNF107, ZNF175, ZNF251, ZNF266, ZNF285, ZNF292, ZNF318, ZNF341, ZNF397, ZNF398, ZNF429, ZNF439, ZNF44, ZNF445, ZNF500, ZNF529, ZNF532, ZNF557, ZNF561, ZNF584, ZNF592, ZNF621, ZNF627, ZNF648, ZNF683, ZNF687, ZNF69, ZNF692, ZNF703, ZNF704, ZNF706, ZNF707, ZNF710, ZNF716, ZNF718, ZNF732, ZNF74, ZNF750, ZNF775, ZNF778, ZNF787, ZNF804A, ZNF853, ZNF92, ZSCAN5A, ZSWIM6, ZXDA, ZXDC, ZZZ3
